Source: Rummagene, which extracts columns of genes from supplementary tables. Genes are given as human symbols even where the study used another organism, and not in the table's order.

Genes (5): ACAN, COL1A1, COL2A1, GAPDH, SOX9
Column: SCI2021-7843798.nxml--Gene
Caption: previously mentioned genes and GAPDH as housekeeping gene (Taqman, Applied Biosystems) as shown in **Table 1**  Gene marker primersSOX9ACANCOL2A1COL1A1GAPDH

Paper: PMC8443354
